Paper: PMC8434739
Gene lists read by software from the paper's tables and supplementary files (Rummagene). Names were converted to human gene symbols, whatever the organism studied; row order is not kept.

Column: 13073_2021_962_MOESM1_ESM.xlsx-Table_S4-Unnamed_9
Caption: no lymph node metastasis, indicating that the blood vessels were the preferred dissemination (Table **1**)  Additional file 1: Supplementary tables S1~S5
Genes (325): AADACL3, ABCA12, ABCA13, ACSM4, ADAMTS13, ADAMTS15, ADCY1, ADGRG4, ADH1B, ADRA1A, AGL, AHDC1, AJM1, ANK3, ANO10, APC, ARHGAP35, ARHGAP6, ARHGEF5, ARID3C, ASPM, ASXL3, ATG9A, ATP10D, ATP2B2, ATP4A, ATRX, ATXN3, BASP1, BCOR, BCORL1, BDH2, BICRA, BMP8A, BRAF, BRINP1, BRWD3, BTK, C10orf71, C12orf42, C4orf51, C5orf47, CABP4, CADM4, CAMTA1, CAPN7, CATSPERH, CCDC34, CCNF, CD1E, CD33, CD5, CDC25C, CDH23, CDK9, CDON, CFAP299, CFAP46, CHRNA2, CLCNKA, CLIP2, CMYA5, CNKSR3, CNTLN, CNTNAP5, COL11A1, COL1A2, COL4A2, COL6A3, CREBBP, CYP26B1, CYP4F3, DBNDD1, DGKK, DLGAP1, DMRT2, DMWD, DNAH3, DPF1, DRC5, DSCAM, DSG3, DTX3L, DYNC2H1, EDRF1, EIF3L, ELOVL2, ELOVL4, EMSY, EPB41L2, ERCC6L, EVX2, EXPH5, EZH2, FAM181B, FCRL5, FLG, FLRT3, FNDC1, FREM2, FRY, FSCB, FSHB, GABRG3, GALNT17, GAPVD1, GFI1, GIT1, GOLGA3, GP6, GPM6A, GPR39, GPRIN1, GREB1L, GTF2F2, HADHA, HDC, HEATR6, HELZ2, HHATL, HIF1A, HIVEP3, HOXB1, HOXB5, IGLON5, IL4I1, INHBA, IREB2, IRX1, ISL2, ITGB4, JCAD, KBTBD8, KCNH5, KCNT1, KIF26B, KIF5C, KIR2DL1, KNDC1, KPNA3, LARP7, LCT, LGALS3, LGSN, LIMK1, LMTK3, LOXHD1, LPCAT4, LRFN1, LRRC23, LRRC27, LRWD1, LYSMD3, MAK16, MAP2, MAP3K6, MAPK6, MCHR2, MESP2, METTL9, MID1, MMP2, MMP28, MOB3B, MOXD1, MPHOSPH9, MSX2, MTIF3, MUC16, MYBPC2, MYCBPAP, MYH14, MYO18A, N4BP1, NACA, NBEA, NBPF1, NBPF10, NCR2, NECAP1, NFRKB, NLRP10, NOBOX, NOTCH3, NT5E, NUTM2F, OLFML2A, OR13C3, OR5T2, OR8S1, OSBPL2, PABPC3, PANX1, PCDH7, PCDHA12, PCDHA13, PCDHB7, PCDHGA3, PCDHGA4, PCDHGB2, PDE4DIP, PHACTR3, PLAGL2, PLCH2, PLEKHA7, POTEI, PPFIBP1, PPP1R17, PRAMEF1, PRAMEF2, PRDM13, PRKDC, PROP1, PROZ, PRR16, PSMB1, RABGAP1L, RASAL3, RASGRF1, RBMXL3, REM1, RFC1, RFPL4A, RFTN2, RIF1, RNF43, RPL19, RPTN, RSPO4, RUSC1, RYR1, RYR3, SACS, SCN11A, SCN1A, SCN5A, SDK1, SDK2, SEC13, SEMA3D, SFMBT2, SFRP1, SH3BGRL, SHANK2, SIRT7, SLC19A3, SLC25A2, SLC25A25, SLC26A9, SLC2A14, SLC38A9, SLC9A3, SLCO6A1, SLITRK1, SLITRK5, SMAD4, SMARCA1, SMC2, SMIM17, SMOC2, SORT1, SOWAHB, SPMAP2L, SPTA1, SPTLC2, SRBD1, SSC5D, STAG3, STIM2, SV2A, SVEP1, SWAP70, SYCP2, TBC1D4, TCEAL3, TCP1, TENM3, TLNRD1, TMEM178B, TMEM18, TMEM33, TMEM59L, TMTC4, TNC, TNN, TNS1, TOP2A, TOPAZ1, TP53, TPM3, TPR, TRABD2B, TRIP6, TRPV3, TTC27, TTN, TUT7, TWIST1, UBQLN3, UBTD1, USH2A, USP25, USP42, USP9Y, VASH1, WSCD2, XIRP2, XPO4, YTHDF3, ZAN, ZCWPW2, ZFP36L1, ZFYVE19, ZIC3, ZNF114, ZNF141, ZNF257, ZNF264, ZNF549, ZNF616, ZNF669, ZNF831, ZNF835, ZNF99, ZPLD1

Column: 13073_2021_962_MOESM1_ESM.xlsx-Table_S5-Unnamed_8
Caption: no lymph node metastasis, indicating that the blood vessels were the preferred dissemination (Table **1**)  Additional file 1: Supplementary tables S1~S5
Genes (850): AAK1, AASS, ABCA13, ABCA4, ABCA8, ABCC10, ACE2, ACSM1, ACSS1, ACTN2, ADAM10, ADAM32, ADAMTS5, ADCY8, ADCYAP1, ADGRA3, ADGRF1, ADGRF5, ADGRG4, ADSS2, AFAP1L2, AFF2, AGPS, AKAP13, AKAP6, ALAS2, ALG13, ALOX12, ALOX15, ALPK2, AMY2B, AMZ2, ANK2, ANKAR, ANKRD11, ANKRD26, ANKRD36C, ANKUB1, ANKZF1, AP3B2, APEX2, APPBP2, AR, ARHGAP10, ARHGAP21, ARHGAP31, ARHGAP32, ARHGAP40, ARHGAP44, ARHGAP6, ARL2, ARRB2, ASAP1, ASAP2, ASGR1, ASH1L, ASPM, ATAD2B, ATG2B, ATIC, ATP10D, ATP11B, ATP1B2, ATP6V0A1, ATP6V0D2, ATP6V1B2, ATP9A, ATRX, ATXN2L, ATXN3L, ATXN7, AVPR1B, B4GALNT1, B4GALNT2, BACH2, BANK1, BBS1, BBX, BCORL1, BIN2, BIRC6, BLTP1, BLZF1, BNIP3L, BOD1L1, BPI, BRD10, BRWD3, BST1, C12orf60, C3, C9, CACNA2D3, CADM2, CADPS, CARS1, CASP8AP2, CASQ2, CATSPERG, CBLB, CCDC102B, CCDC141, CCER2, CCT8, CD1A, CD1B, CD200R1, CD22, CD4, CD72, CDCP1, CDH11, CDH13, CDH16, CDH18, CDH2, CDH5, CDHR1, CDHR2, CDK5RAP2, CDKL5, CEACAM21, CEBPZ, CEMIP, CEP152, CFAP298, CFAP47, CFAP57, CHCHD3, CHCHD5, CHD6, CHD8, CHD9, CHRNB3, CIROZ, CLDN12, CLIP1, CLK2, CLNK, CMTR2, CNGA4, CNTN5, CNTNAP1, CNTNAP4, CNTNAP5, COL11A1, COL12A1, COL13A1, COL28A1, COL5A2, COL6A5, COLEC10, COLEC12, COPB2, CPA2, CPE, CPO, CR2, CRCP, CREBBP, CRYBA1, CRYBG2, CRYBG3, CSDE1, CSMD2, CSRNP2, CTAGE1, CTAGE4, CTNND1, CUL7, CYLC2, CYP11A1, CYP2C8, CYP4F8, DBF4B, DCAF4L1, DCAF8, DCBLD1, DCBLD2, DCDC1, DDX18, DDX5, DDX60, DDX60L, DEFB112, DENND5A, DGCR8, DGKB, DHX8, DHX9, DIO2, DIP2A, DIRAS2, DLG4, DMD, DMGDH, DNAH3, DNAH8, DNHD1, DNTTIP2, DOCK11, DOCK7, DRC10, DRP2, DSG1, DSG2, DST, DUS4L, DYNC2H1, DYNLRB1, DYNLT5, DYRK1A, DYSF, ECT2L, EEA1, EFCAB5, EGF, EIF1AD, EIF4E, EIF4ENIF1, EIF4G3, ELAC1, ELAC2, ELK4, ELP1, ELP4, EMC2, EML4, EMSY, ENOSF1, ENTPD1, ENTPD7, EPB41L1, EPC2, EPS15, ERC2, ERG, ERGIC1, ERVMER34-1, ESRP1, EVC2, EXOC4, EXOSC9, EXTL3, EYS, EZH1, FAM110B, FAM111B, FAM120B, FAM135A, FAM135B, FAM161B, FAM184B, FAM186B, FAM20B, FAM234B, FAM47B, FANCA, FANCD2, FANCM, FANK1, FASTKD5, FAT2, FAT4, FBXL20, FBXO47, FCHSD2, FER1L6, FGF12, FGG, FIG4, FLG, FOXRED2, FREM3, FRMPD3, FRMPD4, FSIP2, FSTL1, FXR2, FYCO1, G3BP1, GABRG3, GBA2, GBE1, GBF1, GBP5, GBP6, GCM1, GCNT7, GDE1, GEN1, GFAP, GFI1B, GFPT2, GH1, GJA9, GJC1, GLG1, GLRA2, GOLGA6L22, GPC5, GPR37, GPR6, GPR65, GPR87, GPX2, GRAMD1A, GRAMD1B, GRIK1, GRIN2B, GRK3, GRM3, GRM7, GSG1L, GSTM3, HBP1, HDAC8, HDAC9, HECW2, HHAT, HINFP, HIPK1, HMOX1, HNRNPCL2, HOXC11, HPGD, HSD11B1, HSD17B6, HSF2, HSP90AB1, HTN1, HTR3B, HTR3C, HUWE1, IDI2, IDS, IFI44, IFNA4, IFT140, IGFL3, IKZF1, IL1RAPL1, IL1RAPL2, IMPG2, ING4, INTS10, IPO13, IQCN, IQGAP2, ISL1, ITGA8, ITGAM, ITGAX, ITGBL1, ITM2A, JAK1, KALRN, KANSL3, KAT6A, KAT6B, KATNIP, KAZN, KCNG1, KCNH4, KCNJ8, KCNQ5, KCNU1, KDM5C, KIAA0825, KIAA1217, KIF2B, KIF5A, KIT, KLHL18, KLHL32, KLRF1, KMT2D, KMT2E, KRI1, KRR1, KRTAP19-5, KRTAP9-1, KRTAP9-2, KTN1, LAMA1, LAMA2, LAMA4, LARGE1, LARP1, LAS1L, LCE1B, LDLRAD4, LEKR1, LILRA2, LPXN, LRCH1, LRIF1, LRIG1, LRP1B, LRP2BP, LRP8, LRRFIP2, LRRTM3, LSG1, LSM5, LTBR, LTN1, LTO1, LURAP1L, LY6K, MACROD2, MAGEC3, MAGED1, MAGEE1, MAML2, MAML3, MAP3K19, MAP3K4, MAP4K4, MAPKAPK5, MARF1, MATN2, MATN4, MCC, MCM4, MED12, MED27, METTL14, MFN2, MGAM2, MICU1, MIMS1, MLH1, MMP9, MOCOS, MORC1, MORC4, MORF4L2, MOV10L1, MPHOSPH9, MRPL11, MRPL22, MRRF, MRTFA, MTBP, MTFR1, MTMR1, MTMR6, MTMR8, MUC16, MUC4, MYBL1, MYH11, MYH15, MYO3B, MYOM1, MYOT, MZF1, N4BP2L2, NAALADL1, NABP2, NAT8, NBEA, NBPF1, NBPF10, NBPF8, NBPF9, NCAPG, NCOA1, NCOA6, NDRG2, NEDD9, NEFL, NEIL1, NEK1, NEK3, NEXMIF, NFAM1, NFE2, NFIL3, NGEF, NHSL2, NIM1K, NIPSNAP1, NLRC5, NLRP1, NLRP4, NLRP5, NMRAL1, NOL4L, NOP56, NOS1, NOX1, NPNT, NRIP1, NRSN1, NSD1, NSDHL, NSUN4, NT5C2, NTRK2, NTSR2, NUDT5, NUP107, ODF2, OR1C1, OR2D3, OR2M2, OR2T3, OR4K1, OR51I2, OR52B2, OR56A1, OR56A4, OR5K4, OR6C1, OSBP, OSTC, OVGP1, PACRG, PAK5, PAPOLA, PARP2, PARVB, PARVG, PASD1, PCDH18, PCDH7, PCDHA12, PCDHA6, PCDHA7, PCDHB1, PCDHB12, PCDHB15, PCDHB5, PCDHGA3, PCDHGB1, PCF11, PCMTD1, PCSK5, PCSK7, PCYOX1, PDCD11, PDPR, PELP1, PGM1, PHF6, PHYHD1, PI4K2A, PIEZO2, PIGT, PIK3CA, PIK3R1, PIKFYVE, PKHD1, PKHD1L1, PLB1, PLCG1, PLCG2, PLEK, PLG, PLIN4, PLP2, PLPP5, PLPPR2, PLXNA4, PMFBP1, POGZ, POLR2A, PPEF2, PPFIBP2, PPM1H, PPP1R3A, PPRC1, PRAMEF4, PRDX6, PRIM2, PRPF8, PRR23B, PRSS58, PSG1, PSMC4, PSMG2, PTBP2, PTPN1, PTPRA, PTPRD, PUS10, PWWP3B, PYROXD1, QKI, RAB12, RAB18, RAB3GAP2, RABGGTB, RALGAPA2, RANBP10, RAPGEF2, RASGRF2, RASGRP3, RBBP4, RBBP6, RBFOX1, RBM12, RBSN, RCN2, RERGL, RFPL3, RFPL4A, RFPL4AL1, RFTN1, RFX3, RHOBTB1, RHOG, RIC3, RIGI, RMP64, RNF10, RNF111, RNF148, RNF17, ROBO2, RPA1, RPAP1, RPIA, RPRD2, RPS4X, RPTOR, RSPH1, RYR2, RYR3, S1PR2, SALL2, SAMD7, SAMM50, SAMSN1, SATL1, SCGN, SCN11A, SCPEP1, SDK1, SDR42E1, SEC14L3, SEMA4A, SEMA6D, SEMG2, SETD1B, SETD4, SETD5, SF3B1, SFSWAP, SGK2, SH2D1A, SHANK1, SIAH2, SIDT2, SIK2, SIN3A, SIPA1L2, SIRPD, SKAP1, SLC15A1, SLC16A12, SLC22A5, SLC24A5, SLC25A21, SLC25A36, SLC2A12, SLC35G5, SLC38A4, SLC3A2, SLC41A2, SLC60A2, SLC7A3, SLFN12L, SLTM, SLX4, SMAP1, SMARCC2, SMARCD1, SMC6, SMCHD1, SMOX, SNRNP200, SNX19, SOCS2, SORBS2, SP100, SPAG6, SPATA2, SPATA31C1, SPATA31D1, SPDYE4, SPINT4, SPOP, SPTY2D1, SRCAP, SRP68, SRR, SS18L1, SSH2, SSPN, SSR1, SSRP1, ST3GAL3, ST6GALNAC1, STAB2, STAG3, STARD9, STAU1, STOML1, STXBP4, SUZ12, SVOP, SYNE2, SZT2, TAB3, TACR3, TANC2, TANGO6, TAOK2, TARS2, TBC1D9, TBXAS1, TCAIM, TCEAL9, TCTN1, TCTN3, TDRD7, TEAD2, TENM4, TENT4A, TEP1, TES, TET2, TFDP3, TGFBR3, THAP8, THRB, THSD7B, TIMELESS, TK2, TLR10, TLR4, TMC1, TMC3, TMC7, TMEM186, TMEM63B, TMEM71, TMPRSS11B, TMPRSS15, TNFRSF19, TNFRSF1B, TNFSF10, TNKS, TNN, TNRC6B, TNS1, TOP2A, TRAPPC10, TRIM38, TRIM43, TRIM72, TRPM6, TRPM8, TSC1, TSPAN18, TSSK1B, TTBK2, TTN, TULP2, TXNDC8, UACA, UBR5, UGGT2, UGT8, UIMC1, ULK4, UNC79, USF3, USH2A, USP13, VANGL1, VCAN, VPS13D, VPS35L, VPS4A, VPS8, VRK3, VWA3B, VWCE, WARS1, WDFY3, WDFY4, WDR19, WDR48, WDR77, WNK4, WWTR1, XPO7, XRN2, YEATS2, YIPF6, YTHDC2, ZBTB33, ZC4H2, ZDHHC24, ZFHX3, ZFHX4, ZFP64, ZFYVE16, ZHX3, ZIM2, ZKSCAN7, ZKSCAN8, ZNF107, ZNF180, ZNF184, ZNF25, ZNF260, ZNF280A, ZNF280B, ZNF326, ZNF329, ZNF333, ZNF384, ZNF410, ZNF420, ZNF433, ZNF461, ZNF479, ZNF547, ZNF564, ZNF569, ZNF616, ZNF641, ZNF665, ZNF709, ZNF726, ZNF766, ZNF774, ZNF800, ZNF841, ZNF845, ZNF846, ZNF850, ZNF888, ZSCAN4, ZZEF1

Column: 13073_2021_962_MOESM3_ESM.xlsx-CRC4-Unnamed_6
Caption: large number of SNVs, including those in some well-known CRC driver genes, such as TP5**3**  Additional file 3: Supplementary table S6
Genes (90): ABCA13, ADH1B, AGL, ARHGAP35, ARHGAP6, ARHGEF5, ARID3C, ATP10D, ATP4A, ATXN3, BASP1, BRAF, BRINP1, BTK, CCDC34, CD1E, CD33, CDON, CMYA5, CNTLN, CNTNAP5, COL1A2, COL4A2, COL6A3, DNAH3, DSCAM, DYNC2H1, ELOVL2, EPB41L2, ERCC6L, EXPH5, FCRL5, FLG, GFI1, GPM6A, GPR39, GREB1L, GTF2F2, IGLON5, INHBA, IRX1, JCAD, KCNH5, LARP7, LGSN, LOXHD1, LRRC27, MAPK6, MOB3B, MOXD1, MTIF3, MUC16, NBEA, NBPF10, NBPF8, NECAP1, NLRP10, NT5E, OR13C3, OR5T2, PDE4DIP, PPP1R17, PRAMEF1, PRAMEF2, RBMXL3, RFC1, RFPL4A, RIF1, RNF43, RSPO4, RYR1, SEMA3D, SLC19A3, SMIM17, SORT1, SPMAP2L, SVEP1, SWAP70, TBC1D4, TMEM178B, TNC, TP53, TPR, TTN, USP25, WSCD2, XPO4, ZIC3, ZNF616, ZPLD1

Column: 13073_2021_962_MOESM3_ESM.xlsx-CRC7-Unnamed_6
Caption: large number of SNVs, including those in some well-known CRC driver genes, such as TP5**3**  Additional file 3: Supplementary table S6
Genes (63): ABCA12, APC, BCOR, C10orf71, CAMTA1, CCNF, CD5, CDH23, CMYA5, DNAH3, EDRF1, ELOVL4, FSHB, HADHA, HEATR6, HIF1A, KPNA3, LPCAT4, LYSMD3, MID1, MMP2, MSX2, MUC16, MYBPC2, MYCBPAP, MYO18A, NBPF10, NBPF8, NCR2, OSBPL2, PABPC3, PANX1, PCDHGA3, PHACTR3, PLAGL2, PLEKHA7, PPFIBP1, RABGAP1L, RASGRF1, RYR1, RYR3, SACS, SDK1, SDK2, SEC13, SLC25A2, SLC26A9, SLCO6A1, SLITRK1, SPTLC2, SRBD1, SV2A, TMEM33, TNN, TNS1, TP53, TPM3, TTC27, TUT7, XIRP2, XPO4, ZCWPW2, ZNF114
